Paper: PMC12378041
Gene lists read by software from the paper's tables and supplementary files (Rummagene). Names were converted to human gene symbols, whatever the organism studied; row order is not kept.

Column: fneur-16-1582173.nxml-Table_4-Participant
Genes (9): C9, C2, C7, C12orf57, C3, SUPT20H, C5, C4A, C6
